Paper: PMC12685137
Source: Rummagene, which extracts columns of genes from supplementary tables. Genes are given as human symbols even where the study used another organism, and not in the table's order.

Column: pnas.2531780122.sapp.pdf-5-Patient_ID
Genes (6): EXOSC2, EXOSC8, EXOSC10, EXOSC1, EXOSC9, EXOSC6

Column: pnas.2531780122.sapp.pdf-6-Unnamed_0
Genes (5): MLH1, MSH6, POLE, PMS2, MSH2
